Paper: PMC8940433 (part 1 of 3)
Gene lists read by software from the paper's tables and supplementary files (Rummagene). Names were converted to human gene symbols, whatever the organism studied; row order is not kept.

Column: Table4.XLSX-Table_S4-Table_S4_The_targets_of_compounds_in_GXZY
Caption: Click here for additional data file
Genes (1108): TGFBR2 PSMD8 KCNJ11 MAST3 TGFBR1 F2 PSMB5 CYP2C9 IL2 CCND1 GPBAR1 EPHA6 MAPK14 SLC22A12 PSMB2 CTSK PSMB8 EHMT2 MTAP SLC6A4 MMP1 ST6GAL1 LARS1 SLC5A1 CCNB2 ACVRL1 DUSP3 ODC1 F9 HPSE CTNNB1 TOP2A KCNJ1 PDGFRA CCNE2 MST1R NCSTN CDK9 GRIA1 TLR9 EDNRA ADRA2A CA5B SHH GRM2 ATP2A1 ADA CES1 GRK3 CA14 MAPK8 PIM1 TNNT2 ESRRA PDE1A KCNJ3 PTPN13 HMGCR PTGS1 OPRL1 LYN AKR1C1 LCK PSMB1 PTK2B GPR35 PSMB9 ROCK1 CCR1 FAP PSMD2 MIF LIPC CA4 PSMA2 RET SLC6A15 PLK2 CAPNS1 GRIA2 OPRM1 IL6ST HSPA8 SSTR4 HTR1A HCRTR2 AKR1B1 CASP8 CA5A PTPRF KAT2B MMP12 LTB4R LDHA FGFR4 OGA HASPIN CNR1 PSMC6 MAPK1 PTPN11 AVPR1A CACNA1B NR1H4 CETP AKR1C3 PSMB10 FGFR2 S1PR2 DAPK2 HSD11B2 HTR3A F2R RARB IGFBP2 IRAK4 GSR PSMD1 IGFBP5 SCARB1 SSTR1 AHCY PSMA5 MAP3K7 EPHA5 C3AR1 CHEK2 SCD PSEN1 GLI2 AVPR2 PCNA PGK1 CMA1 NOS2 ENGASE EGFR FKBP1A TNNI3K PSMD11 KCNJ6 PTK6 KLK1 PSMC5 AKT1 PTGDR NR1H2 RXRG CHRM5 MMP2 MAP2K3 SLC28A3 CHRNA2 SLC19A1 ABL1 DPP4 ABAT GABBR1 VCP SLC27A4 WEE1 DYRK2 AGPAT2 EPHA1 ADRA1B NEK1 NAE1 SPHK1 YARS1 HTR1E BCL2A1 PDE4C CAMK2D MAPKAPK5 DYRK3 KDM1A EGLN1 MAP3K5 KCNK9 AKR1C2 WNT3 TUBB3 CACNA2D1 CRHR1 SOAT1 ALK KNG1 SLC5A4 TBK1 EPHB3 ITGB1 SERPINE1 IMPDH1 NR3C2 SLC9A1 MT-ND4 SLC18A2 MC4R GSTA1 KARS1 KLK2 PSMC4 XPNPEP1 PTGDR2 TTR PLK4 AURKB TYK2 KDM4A APEX1 CPT1B STK16 CASP7 SLC1A3 CCKBR EDNRB TAOK2 TLR4 PITRM1 STAT3 ITK CDK3 PI4KB BRD4 MAP2K4 RPS6KA4 TGM2 STK10 CDK6 THRA CA3 PLA2G2A DPP8 GAPDH ABCG2 CHRNA4 MAP3K9 ALDH2 FPGS CASP2 PTPN1 FGR IDE CTSC FEN1 SLC29A1 CLK2 MMP10 TGFB1 CHRND HSP90B1 CALCRL NR1D1 CASP9 PLA2G5 AMD1 PGGT1B ADRB2 PEPD GRIK2 HTR5A PDE8B NFKB1 TXK YES1 TOP1 AR PTPRC GCGR RAF1 MMP14 PHLPP2 GRM4 TBXAS1 MPEG1 HCRTR1 TERT CSK OGT PRKD1 CCNE1 MKNK2 PIK3R1 PTPN2 QDPR ADRA1A HDAC3 CTSS IDH1 TYMS TUBB1 CCR4 FLT4 PLAU EZH2 TRPA1 SLC6A1 G6PC1 NQO2 PON1 FDFT1 PPARA KCNN3 CASP3 BCL2 CTSV ERAP2 FCER2 MANBA HTR1F ATP12A MERTK CTSD BRD3 MPO KCNE1 S1PR3 CBR1 CAPN1 FABP1 FGF1 FABP3 LAP3 ALOX15B NOX1 PDGFRB PSMB7 MDM2 TEK THRB PRKCB SCN10A IL6 KCNA3 CHRNB4 XPO1 PYGM NR5A1 GCG MAP3K20 CCNT1 RELA SSTR3 HTR6 RHOA MGMT PDE3A TAOK3 KIF11 ADAMTS5 CDC25C SMARCA2 P2RX3 SRD5A1 AKT3 AAK1 NLRP3 BAZ2B ESR2 RARG HSD17B14 CASP6 PLAT PLG CDK2 PLA2G4A FYN P2RX4 MMP13 PDE9A XPNPEP2 MAP3K1 ANPEP HTT LGMN PTPN22 PDE7A HTR2B TKT SRD5A2 TYR FGFR1 SGK1 NTSR1 HDAC1 GABRA1 HDAC7 PGC BDKRB1 PRKCQ KDM5A ADK PSMA7 AHR EIF4H PDPK1 RPS6KA1 CLK1 TDP2 PCSK7 SLC10A2 FBP1 EPHA3 PTGER4 PRKCA MAP3K8 FPR2 REN NAMPT POLB HSP90AB1 DSTYK ABCC1 CTSL GART FOLR1 FFAR1 RPS6KA5 PTGER2 JAK2 PRTN3 DCK TNF HK2 VCAM1 PLA2G10 KCNK3 CDK1 SF3B3 PSEN2 PIK3CD PYGL DNMT1 DPYD NPBWR1 TH SAE1 RXRA DRD5 EP300 ECE1 JAK1 KCNJ5 HIF1A PSENEN PDE4B PARP1 NR4A1 CDK7 ADRA1D ADAM17 CPT1A HTR2A TACR3 F10 ROS1 AMPD3 BMP4 VEGFA PASK MGAT2 GRIN2B ZAP70 SRC S1PR1 CDC25A CYP11B1 XDH UPP1 RAC1 PARP2 CALCA BRDT HDAC8 ILK ERCC5 HNF4A CTRC LIMK2 ATR DRD1 TNKS PSMA1 TDO2 CSNK1G1 ATM PTGIR DYRK1B CCNC KCNH2 PRMT1 LIPE MARK3 FARS2 HRH3 CHRM2 SCN5A BMX ITGAL APP CTSH DNMT3B HRAS PRKDC KDM5B DCTPP1 TRPV3 MAOA CHRNA1 IGFBP4 TTK PSMC2 LIMK1 AURKA P2RY1 PIP4K2C SCN9A GCK PTK2 SLC46A1 TDP1 YWHAG SSTR2 HTR1D MAPKAPK2 SYK DYRK1A BRD2 PRKACA GSTP1 GSTM2 STK17B PRKCD CHRM1 TRPC6 RBBP9 DHODH FNTA IL1B PSMD14 PIK3C2G EIF4A1 F3 CYP27A1 FLT3 ENPP1 CHUK CCNB1 BACE2 HCK SHBG ABCC9 CD38 ACP1 MAPK9 CCKAR SLC2A3 SCN2A PLAA PTGS2 ACE CYP1B1 STS CPT2 CASR CA13 OXTR ITGA4 ADORA2A SPHK2 PORCN FGF2 PSMA8 SOAT2 SCN4A CAPN2 MGLL CREBBP CXCL8 EPHA8 CSNK2A2 ATAD2 GRM1 CDC42 GRIK1 GABRB3 NR1I3 F11 OAT LGALS3 GPR84 ASAH1 PIK3CA AKR1B10 MMP26 GC PRKCE MMP16 OPRD1 KDM4B ACVR1 PGD IKBKE MMP8 HSD17B2 SIRT3 CA6 TACR2 JAK3 KCNQ1 CA2 MMP25 WNT3A PTPRCAP TRHR EPHB1 TNKS2 NCOR1 PPP5C MAPK11 CHRM4 GALR1 CHRNB1 BRAF GBA1 GSK3A MET NMUR2 GPR139 MMP3 SLC13A5 BLK EPHA2 ALOX15 PARP3 GRK2 PGA5 MTNR1A PRSS1 GALR2 SIGMAR1 GPR88 CASP1 BRD9 CAMK2B HDAC11 SLC6A2 IRAK1 NPY2R HSD17B1 GNRHR MKNK1 HDAC10 SLC2A1 SQLE CHRM3 SLC5A7 GLI1 CYP11B2 TAAR1 HSPA5 BDKRB2 PPP1CA CYP2D6 MCL1 ATP4B ALOX5 IKBKB ERBB2 ADAM9 GRIN2A SEM1 KCNA5 PLCG1 PRKCI PRMT8 CFTR MALT1 CCR3 PLA2G7 DAPK3 DAO G6PD APH1B UGCG ADRM1 HIPK4 TBXA2R NAAA CHEK1 CCNB3 ME1 PTPN6 HSPA1A UBA2 CYP3A4 ROCK2 P2RX7 LIPG CSNK1A1 PGR OXER1 WDR5 ACLY DRD2 CNOT7 FASN EPHA4 NOX4 DHCR7 IGF1R CTSG CALM1 PSMA6 XBP1 P2RY12 HTR4 FNTB FAAH DNTT TSPO NTRK1 FGFR3 PDE1B MAP3K12 SLC6A5 PDE1C KCNN2 GSTM1 MDM4 EPHX1 CHRNA3 NPY5R KISS1R PPM1A PSMD12 FABP5 NMT1 GABRA5 PTGES PBK PAK4 HSPB1 KLK5 BCAT2 SIRT2 DHFR AKR1A1 BCL2L1 PKN1 PIK3CG CFD DRD4 ALDH3A1 PRF1 LGALS9 TAS2R31 F13A1 TP53 SLC5A2 NQO1 CCNA1 CA9 NPEPPS KDM4E TRPM8 PSMD4 KCNMA1 NCOR2 C5AR1 MTOR VARS1 GIPR ERN1 GRK6 KCNN1 MTNR1B PNP CXCR1 CACNA2D2 CTRB1 EPHX2 FUT4 LNPEP PDK1 ALOX5AP QTRT1 MELK CXCR2 RPS6KB1 BAD MAPK10 CSNK2A1 MAPT DNM1 CYP19A1 NR3C1 RORC RPS6KA3 FTO DAPK1 HMOX1 SLC22A2 PNMT ADORA1 CYP24A1 XIAP PARP10 HDAC4 TNNI3 PSMB3 CENPE CA7 PSMA4 PSMB6 GLRA1 CCND2 PSMC1 PGF PRKCG CDC25B GABRA2 MARK1 ELANE OPRK1 HDAC9 FUT7 SLC6A3 GRK7 CLK3 DGAT1 RARA CTSE ACACB PRMT6 CYP1A1 PPP2CA POLA1 IGFBP1 PFKFB3 CCR9 ENPP2 NOS3 AMPD2 NOS1 PIK3CB PPARD PIP5K1C PPP1CC PRKCH HPGDS BCHE ADAM10 HDAC5 SSTR5 SELP PSMD3 ABCB1 CCND3 GRM5 PDE4A HSP90AA1 ERBB4 FKBP5 PTGER3 HTR1B PROKR1 ALOX12 FPR1 GSK3B CYSLTR1 MAP2 ACHE KDM6B PIM2 RORA NPC1L1 BAZ2A HTR7 IDO1 PDE2A PSMB11 PHKG2 TGM1 PPIA ASF1A AGTR1 LRRK2 PTAFR HRH4 PPARG APH1A GABRG2 CA1 PREP ADORA2B CYP2C19 NUAK1 CYP17A1 UTS2R SLC22A6 SERPINA6 GABRA6 MME KDR SLC5A11 ITGB2 FOLR2 TACR1 CDK5R1 GAA USP47 CSNK1D MAP2K1 ICAM1 ESR1 LDHB EPAS1 SLC6A9 MARK2 ARG1 CDK8 EIF2AK2 NEK6 CTSB CNR2 ATIC AXL ADRA2B ITGA2 MCHR1 DBF4 NPY1R HDAC2 PTGFR CYP26A1 AGTR2 PI4KA HK1 CHRNG GHSR MPG CHRNB2 PDF GRK5 PRCP ATP4A ADRA2C AKT2 MMP9 FABP4 KDM4D CCR2 ACE2 LTA4H HRH1 SLC2A2 CCNA2 MBD2 TNNC1 SLC37A4 VDR SLC47A1 LDLR DPP9 AOC3 BTK SREBF2 BRSK2 QPCT PSMD6 STAT6 ACACA TRPV1 KHK PDE11A MAP3K14 EPHA7 RORB GABRA3 COQ8B CYP51A1 FABP2 MMP15 TTL ADORA3 METAP2 KDM5C EZR SNCA ALPG HSD17B3 CDK5 IGFBP3 ITGB3 CDC42BPA NR1H3 SIRT1 CTSA MGAM MAP2K2 EIF2AK3 MMP7 AMY1A PSMB4 CD81 HSD11B1 PDE3B CSNK1G2 ALB GLO1 MAPK3 ALPL HLA-DRB1 PTGER1 ITGA2B PDE10A BRPF1 BMP1 PRLHR PLA2G1B PRKG2 PSMD13 STAT1 NEK2 HPGD HRH2 HTR2C PDE4D CYP26B1 SELE ST3GAL3 COXFA4 USP7 CASK UGT2B7 PSMC3 NTRK2 PSMD7 ADRB1 ADRB3 GLUL F2RL1 CHRNA7 TAOK1 LGALS7 MAOB COMT FUCA1 RBP4 ADAMTS4 CACNA1S ITGAV CSF1R SORT1 PRKCZ CA12 SMO SLC16A1 BACE1 NEU4 PSMA3 ESRRB EPHB4 MYLK GUSB TYRO3 PKN2 MPI CLK4 JUN PLK3 CES2 PDE6D DPP7 CDC7 CDK4 AADAT NRAS SLC28A2 PIM3 KDM4C EPHB2 SELL CPA1 GRIN1 IMPDH2 KIT CXCR3 RPS6KA2 GABRB2 CYP27B1 MAP4K4 CYP1A2 AKR1C4 PER2 IGFBP6 PTPRS FLT1 PDE5A HDAC6 PABPC1 AMPD1 INSR DRD3 PLEC NR1I2 PLK1

Column: Table4.XLSX-Table_S4-Unnamed_1
Caption: Click here for additional data file
Genes (470): TLR4 CDK1 ALOX12B ABCC11 COLQ TOP2A PIR PPM1B FCF1 ESR2 FOXD4 RPS16 TMPRSS11D HAL PLPBP SLC39A10 FDPS AURKB CDK4 PFAS SELENOI MAP3K7 HRH1 CYP1A1 BCO1 CD276 ESF1 THRA RPS6KA3 IPO8 FOXD4L1 RAPGEF1 IL4 TPRA1 KMO PSMA8 UGT2B15 REM1 APOB UBB ITPK1 ARID3A ABCC1 UGT1A3 MT-CO1 DUSP22 SP2 DYM PTPN2 GMFG IDI2 TOP1MT LCAT SRM LIPK SYK PIM1 S100B GAA STAT2 HMOX1 FMN2 PDSS1 DRD5 KHK BMP4 MAPK9 UBC DHFR KMT5C POLR3K GSR RPS6KA4 LBH CDC25B MN1 ALOX15B CLINT1 SLC2A2 VEGFD FTSJ3 ACLY PLA2G10 HTR2A HCK ACSF2 MCL1 SI HAUS4 C8A BCAT1 CA2 FMN1 TAF5 HTR4 EPN3 ATP2A1 S100G ETFA ALKBH1 HMGCS1 CDK2 UGT3A1 MAPKAPK5 PAWR EVX1 PPARG ODAM DCXR AADAC UNC5A RPL6 RYK XIRP1 NTMT2 DUSP6 SLC22A11 AFMID CCND1 CCT3 EXOSC1 MMP2 TOP2B MTHFR DGAT1 NT5E CDX2 FARSA DEGS1 IRGC IL17A CTU2 TP53 ATP13A1 PPP2CA FOXD4L6 BCAT2 FOXD4L5 KMT5B ZIK1 CYP19A1 FDFT1 NOS3 PALM2AKAP2 KAZN AKR1B1 GLRA1 SLCO1B3 CYP3A4 KLHDC2 NOS1 LIPA TGM4 CYP2D6 CABIN1 BCHE CHRM3 CHPT1 TRIR F2 LRRK2 IMPACT EPN2 ELN ENO4 TERT CASP3 PSMB3 PSMD1 SMS MPO KCTD9 BDNF MMP9 LHB CSNK2A1 ALOX12 NMUR1 ZBTB20 PSMD2 CFHR1 SRP54 MYC GPT NDUFAF6 MYORG GBE1 TRPV2 MGAM VEGFA UGT1A9 PCNX3 MT-CO2 ATP5MC2 SGTA CRYZ ADIPOR1 CDK8 ICAM1 IDI1 CFLAR BMP10 LIPF ADRA1A TOX SSBP1 F3 JUN HMGCS2 TRDN INF2 PRKCD IGLL5 SLC19A1 SLC35B2 CYP2C8 RNASE1 CASP9 EIF3M AOC3 ALAD STK17B VPS29 AADACL2 PIPOX EPN1 NT5C3B NF1 NCEH1 OGN LIPM GLRA3 DPP4 COQ5 KDM1A ADRB1 CSF2 EGFR PPARA FOXD4L3 NAA15 NAA30 CYP1B1 AKT1 CRPPA LDLR PRNP MAOB AHR NME1-NME2 FOXD4L4 CHRM2 FOS LRRK1 F8A3 ABCC8 HMOX2 NUDT2 ACACA GPHN ALOX5 MME PAM CAPN1 ADAMTS2 ADIPOR2 UGT1A8 SF3B1 GPT2 RUSC1 SLC25A26 ENTHD1 POLR1A MAPK1 DRD2 PDE9A RGMB SCD LCT DIP2A COMT ANPEP PREP AGTR1 UGT2A1 FOXP3 GIGYF2 NOS2 TBXA2R COMTD1 UGT2B7 NPB CCNA2 TOP1 SMAD2 UGT1A1 PCNX1 ABCF3 ALDH2 DRD4 GAB1 RPL36A-HNRNPH2 SGK1 DNMT1 F8A2 BCO2 SIGMAR1 ABCB5 PDS5A GRID2IP PCLAF SQLE SLC47A1 CELF1 CCN2 DHX30 TOP3B CEPT1 PON2 ALOX15 GSX2 NTMT1 TOP3A THRB PLAU LIPE ACACB UGT1A7 AADACL4 SUCLG1 POLR2G HMGCR AMIGO2 GART XPO1 PPP3R1 ELP3 ALLC DIP2B OPTN LSS RPL5 MTG2 CCL17 PPP2R1B FAM3D DRD1 TTR PLK3 ABCE1 ALOXE3 ASMTL DUSP7 AADACL3 ACSF3 SLC25A3 GLA ABCC10 RPE65 ABCB1 CGAS AOC2 HMGB1 RPS6KA5 FGR PDS5B BHLHA15 PSMA7 MGAM2 P4HB CCL2 LIPJ NCKAP5 F12 FGF2 GLRA2 HTR1A KLK11 CYP1A2 CETP CASP8 CAT BLVRB TMBIM6 NME2 MARCKSL1 PDE4A PON1 MANBA FOXRED1 LIN9 DDX56 ODC1 NTN4 TYMS TIMM50 TLR2 TNFSF11 ABCC2 ELF4 CFTR MAPK3 RPS21 ZNF446 RPL36AL PTGS2 PSEN2 HIBCH PCSK9 PPP2R1A EMC2 DAAM2 INTS11 NAGA SREBF1 GAS1 GUSB DIP2C UGT1A10 ABCC9 KLF8 PPM1A IPO7 AQP5 IL6 PGR FGF7 EGR1 ADIPOQ HLX SLC39A6 RPTOR UTP23 OPRK1 BECN1 NR1I2 MYOM1 NAA50 TKFC ADRA1B ADRA1D ATP2A2 DRAP1 ADORA1 PRH2 TFF1 PTGS1 NUTF2 ABCC4 KEAP1 NT5C3A AKR1C3 CLASRP RPL36A CNPPD1 CCL22 ABCF2 ASMT ATP5F1B LRTOMT BOK BACE1 KANSL3 THNSL1 F8A1 MAPK8 BTN1A1 RHO TYR EDA

Column: Table4.XLSX-Table_S4-Unnamed_2
Caption: Click here for additional data file
Genes (1421): PPM1B SCN4A PLAT NFKB1 SLCO1B3 SLC22A6 HMOX1 RBP4 NR5A1 RELA PTPRC IPO7 HDAC6 ALOXE3 KCNE1 FCER2 EDNRB PIP5K1C ABCC10 HDAC2 PLK1 CNOT7 GRIA2 LIPJ EZR CYP1B1 CCNE2 CNPPD1 UGT1A9 MARK3 DHODH EPHB2 ZNF446 PIP4K2C ECE1 HASPIN GABRA6 HMGB1 GLI2 CHRNG TEK NPY2R SCN9A DUSP6 GABBR1 DNMT1 PSMC5 KCNN2 ALOX5 MAP4K4 CNR2 ABCG2 CASP6 POLR1A PCNX3 CA14 DYRK1B UBB CDC42 ILK FMN1 PRKCQ SOAT1 KDR HK1 SMARCA2 CRPPA GCG NME2 IL4 CA4 CAPN2 PSMD3 MAP3K14 PIK3CA MT-CO2 PTGDR2 PALM2AKAP2 TNKS2 AADAT SOAT2 UGT1A7 DRD3 NEK6 FLT3 IRAK4 FGF1 EPHA1 LRTOMT VCP UGT2B15 SLC25A3 MAPK8 NME1-NME2 SLC27A4 KDM4B CXCR2 FARSA ITPK1 COMT TAS2R31 FOXP3 NTRK2 DDX56 TFF1 LDLR GPHN GMFG PDE8B MAOB LGALS9 MTG2 PSMD11 GPR88 PDF IGFBP5 ADAM17 PRH2 ALOX12 PIM2 VEGFD PGA5 KCNN1 PRNP APH1A TTK NF1 KCNJ1 TNKS MST1R HSD17B3 CHUK MMP16 UTS2R CETP CDX2 TOP3A ESF1 POLB AMIGO2 MTOR PDE6D ASAH1 BHLHA15 ADRB2 PYGL ACVRL1 SRD5A2 CASK F11 SEM1 PPP1CC CREBBP CACNA1B FAM3D CCR2 ALOX5AP SERPINA6 HDAC8 TOP1MT ESRRB GRIN2B UGT1A10 ATR DRD5 HMGCR HDAC4 GRM5 ADRA1B BMP4 ALDH2 TBK1 ALK TAAR1 ADAM10 RPL36A-HNRNPH2 ADRB3 CCR1 SELL PSMD8 KCNK9 PTPRF GNRHR MAP2K1 ATP13A1 CASP3 LGMN CTSE MMP2 CAPNS1 BDKRB2 ADIPOR1 BCAT1 PON2 EPN3 LHB MAP3K7 CHRM5 GSK3A MCL1 CDC25B WNT3 FGFR1 TYK2 SMAD2 PRMT8 HMGCS2 ATM FOXRED1 BLK CDK1 GRID2IP CACNA2D2 PPP5C AKR1C1 EXOSC1 PRKCH REM1 CYP11B1 VPS29 PON1 ACVR1 DNM1 PKN1 PCSK9 EPHA7 ELANE DPYD DAPK3 DYRK2 NR1H2 FYN CCT3 ABCC4 FGR IDH1 SCN2A PER2 OPRK1 PPM1A PSMA1 CA1 CSNK1A1 PTK6 UGT2A1 EIF2AK3 FKBP5 SLC22A12 CSK TYRO3 MYLK AGPAT2 BOK PHLPP2 NPBWR1 ACE2 GABRA3 NPY5R HSPA8 RHO PDE4A PABPC1 CRYZ JAK3 FOXD4L6 F8A3 MAP3K1 ERAP2 MKNK1 SREBF1 CPT1B KIT HSD11B1 TRPM8 AMY1A P2RY1 AKR1B10 MAP2K4 PDE4C PDE10A QPCT SHH YWHAG IGFBP4 GRK5 TGM1 CCNB1 OPRL1 CYP26A1 MAST3 CHRNA2 PCNA GLRA1 NR1H4 ALB CTU2 ITGA2 RPS6KA4 APOB SERPINE1 THRB PSMD4 MAPK3 LCT FNTB USP47 CTSA PDS5B EIF4H RPTOR SLC6A2 HLX HCRTR2 ITGB2 EMC2 PPP3R1 S1PR1 CHRM4 KLK2 JAK1 SCARB1 NR4A1 MAOA GCK IKBKE PGD BMP10 RORB ICAM1 HDAC10 HTR1D IGFBP6 MAP3K8 CAPN1 CHPT1 PTPRCAP PTPN2 BRD9 BTK PGC CAMK2D AOC3 MIF TAOK2 BACE2 KIF11 ADRA1A MGMT PSMB7 BRPF1 TRPV2 MMP14 CHRNA4 PLG CNR1 PSENEN EPN1 AXL ITGA2B SLC22A2 FGFR2 GART SLC39A6 JAK2 SLC2A1 PASK ALOX12B ROCK1 BAD DRD4 REN CCKBR MMP3 BECN1 ADRB1 NPB DAO CALM1 HRH1 SRP54 LYN TRPC6 AKR1B1 DPP8 PSMD12 FTO FUT4 ACSF2 ADA ASF1A PIPOX CCNB2 DAAM2 GRIA1 CCND3 UNC5A GPR35 HIBCH IDI2 HSP90AB1 AKR1A1 PORCN CSNK2A2 C3AR1 BMP1 CTSC ATP12A CTSK SSBP1 IDI1 RYK CDC25C SELP MYORG BCHE NR1D1 FDPS EPHA2 TMPRSS11D HSD11B2 GPR84 COQ8B HLA-DRB1 ETFA GRK7 YES1 EIF3M AHR LIPG UGT1A3 ERN1 LIN9 KCNMA1 INF2 PDE5A MAPT BRD2 PSMA2 PPARD AKT1 MAPK14 CTSS DCTPP1 SLC2A3 POLR2G F12 NAE1 CHRNB1 P2RX4 USP7 CD38 EZH2 GABRA5 CCNE1 AVPR2 CCKAR PRF1 GALR1 F13A1 HSPA5 CALCA CBR1 IKBKB PRKCB F2 CLK1 GSTA1 OGN XPNPEP1 AR CDK6 CASP2 ITK IL6ST PPIA ABCB1 CDK8 CHRND DIP2A KDM5B PDE4D SLC29A1 HSP90B1 SIGMAR1 VARS1 RPS16 RXRG GLI1 TAOK1 MDM4 CCNT1 CDK4 GRK2 CABIN1 PSMB2 SF3B1 MGAM TIMM50 GPBAR1 SLC9A1 CCND2 TACR1 ADORA3 TKFC SLC46A1 RAC1 RUSC1 GLRA2 CA2 GRIN1 ENTHD1 MYOM1 ABCF2 DGAT1 MAPKAPK5 PPARA RAF1 TOP2B APP ALAD ABCF3 AVPR1A STAT2 AMD1 GCGR PGGT1B PLAA TGFBR2 PDE1A SLC5A7 OGA NT5C3A AOC2 AADACL3 DHCR7 STS TH TNNI3K CA3 IMPDH1 LNPEP KDM1A ANPEP GSTP1 PGR BAZ2B RPS6KA2 FABP3 AURKA MAPK11 SF3B3 ADIPOR2 MARK1 ATAD2 GUSB TOP1 GLRA3 CCNA2 PDE9A XPNPEP2 CHRNA3 TXK C8A PIM3 DBF4 HRH4 PDK1 PIK3CG S1PR2 GBE1 XIRP1 ROCK2 CLASRP SLC1A3 ERBB4 PSMC4 NR3C1 HTR3A EP300 PAK4 RPS6KA5 KDM4A RBBP9 IDE STK17B ADORA1 TDP2 CCL22 CDK5 STAT3 EIF2AK2 HRH2 LRRK1 P2RX7 CASP1 TOP2A BCL2L1 MT-CO1 CTRC BAZ2A SLC22A11 METAP2 FARS2 HSD17B1 MTNR1A F8A2 IGF1R PTGER2 EPHA5 ST6GAL1 PTGER1 IMPDH2 HK2 GSK3B FNTA ABL1 NT5C3B MMP13 CAMK2B PTGFR FGF2 ODC1 TYMS FABP2 PTK2 HIF1A KCNH2 FOXD4L3 CDK5R1 BCL2 NOS3 CYP2C8 MPI ENO4 MARCKSL1 ZBTB20 MAP3K20 AMPD3 LDHB NCOR1 BRD3 MAPK1 KDM5C LTA4H COXFA4 IL6 VDR BCL2A1 LIPF NLRP3 ARID3A APH1B MGAM2 ELF4 SLC6A9 PSMD14 CDK3 SIRT3 GRIK2 TNNT2 ADRA1D CASP9 PLK3 GRK6 KCTD9 BCAT2 F3 MYC PSMB11 POLA1 BLVRB NMT1 MCHR1 KCNJ5 PBK DNTT SLC37A4 KEAP1 IL1B ABAT ATP4A ST3GAL3 CTSL CCL17 SLC16A1 RET ADIPOQ HDAC3 GC KNG1 DRD2 MALT1 KCNA3 KMT5B KLF8 FBP1 PLA2G7 TRPA1 PIM1 DRD1 GPT AHCY APEX1 ABCC11 UGT1A1 GAA HTR2A UGT2B7 LIMK1 FMN2 ENPP2 TPRA1 EGFR DEGS1 CSF2 DRAP1 HDAC9 CTSB SLC10A2 NEK2 PSMD7 PIK3R1 SLC47A1 TAOK3 FAAH CENPE CLK4 THNSL1 TOP3B TGM2 DCK HMGCS1 TOX PNP PTPRS CCND1 MC4R XDH CAT F10 LTB4R CCL2 MDM2 CALCRL WNT3A CYP27A1 YARS1 GSX2 ALPG DPP4 RPS6KA1 CMA1 NEU4 P2RY12 SRM TBXAS1 CYP26B1 IGLL5 BDNF NAA15 GLA MANBA ESR2 PI4KB ROS1 ADORA2B CHRNA7 CA12 HNF4A ASMT PTGDR RARA EPHA4 CDC25A IRAK1 FOXD4L1 EPAS1 MTAP SRD5A1 OPRM1 XBP1 HSP90AA1 MKNK2 BTN1A1 CA7 HAUS4 PSMA5 PRKCD IL2 CFD TAF5 CHRM3 KLK5 MT-ND4 PDE4B PSMB10 ATIC BMX NTMT1 CYP27B1 GRM2 CCR4 EPHX1 KCNA5 TNF IPO8 GABRB3 CCNB3 ABCC2 ENPP1 KDM4E GALR2 CXCR3 ACSF3 PTGES PLAU MN1 CPA1 WEE1 HTR2C ADRM1 MAPK10 SYK ELP3 COMTD1 UTP23 OPRD1 SLC5A2 ACLY EHMT2 HTR2B INTS11 HSD17B2 NR3C2 GPR139 KARS1 MGAT2 HSPB1 ABCC8 PRLHR SGTA OGT SGK1 HTR1B FABP1 TMBIM6 ADAMTS5 PPP2R1B ALKBH1 ADAM9 NR1I2 ADAMTS2 SSTR5 CA9 S100G HTR1E PSMA4 GAB1 NOS1 FLT4 PRSS1 PDPK1 SUCLG1 AURKB OXER1 LIPE PSMA7 ATP2A1 CRHR1 ALDH3A1 EPHA8 SCN5A EPHA6 PSMD1 GHSR GPT2 PLK2 PI4KA PTGS2 FASN PSMC1 HTT ADAMTS4 NUTF2 MAP2 FOXD4 PSMA3 MPEG1 CA6 BRD4 GABRA1 AKR1C2 CTSH SLC13A5 DUSP7 STAT6 RORA DHX30 ODAM LRRK2 DCXR PDE3B HTR4 PRKCA SSTR2 KDM4C EPHB3 CXCR1 NAA50 PCNX1 SLC5A1 ADRA2A ALOX15 FDFT1 CYP11B2 CASP7 CHRM1 TKT ELN GBA1 GAS1 CCN2 PTPN11 RPL6 PDE1B PPP1CA FLT1 SAE1 CD276 AKR1C3 FOXD4L4 NR1H3 CPT2 MARK2 TRPV3 MMP9 MAP2K3 KMO DSTYK NCSTN OPTN MMP25 PARP3 SORT1 PLA2G10 ACACB BCO1 HDAC7 EPHB4 PKN2 SSTR3 EPHB1 PDS5A ACP1 DYM F9 CCR3 SLC2A2 CES2 ADRA2B GRM4 CDK7 CSNK1D PTPN6 RARB FEN1 SLC28A2 GIGYF2 BRAF LIPC HPGD PARP10 GLO1 LDHA RPS21 EPHA3 CYP17A1 S1PR3 CA13 MMP1 HSPA1A KANSL3 GSR HMOX2 ABCE1 MMP12 TTL FGF7 PDGFRB NTN4 NTSR1 CYP3A4 KCNN3 AGTR2 IGFBP2 CYP2C19 TGFBR1 FOLR2 ITGAV EPHX2 NR1I3 RPE65 FKBP1A NTMT2 PSMD2 NQO2 AKT3 MMP26 CLK3 MET GLUL FOS PSMB6 PTK2B NAGA XPO1 PSMD13 BRDT CDC7 HCK AADACL4 ENGASE ATP2A2 QDPR ALLC FOLR1 RPL36AL CHEK2 ITGA4 HDAC11 XIAP SLC39A10 FPR1 F2RL1 SI TUBB3 MGLL INSR SQLE PLK4 PSMB5 LGALS7 KLK11 LSS SIRT1 FUCA1 TLR9 AADAC PSMA6 SPHK1 NT5E MPG WDR5 MELK IMPACT MAP3K5 HAL EVX1 DUSP3 HDAC5 TUBB1 MMP8 FGFR4 AAK1 PCSK7 PLEC PDE3A PPP2R1A PLA2G2A NOS2 NEK1 FAP CTRB1 CACNA2D1 SLC6A3 SLC6A4 RPS6KB1 MPO PLA2G4A CHEK1 TDP1 ARG1 TERT ALPL CTNNB1 DNMT3B DHFR CELF1 TRPV1 CSNK2A1 NAMPT HRH3 MMP15 CHRNA1 MAP3K12 CYP51A1 TRIR PARP2 KAZN SELENOI ZAP70 HRAS CYP24A1 ALOX15B PLA2G5 ACACA NTRK1 PDSS1 SREBF2 SRC KLHDC2 CASR ADK PRTN3 PNMT HPGDS SNCA ATP5F1B BDKRB1 SLC6A5 PRKDC ABCC9 PRKCE RGMB ITGB1 OAT PRKD1 IGFBP3 HTR6 GABRA2 SSTR1 KCNJ6 HPSE TNNI3 MTHFR SSTR4 TYR PDE7A TLR2 SHBG PEPD JUN SLC25A26 LGALS3 PFAS NPC1L1 DUSP22 HSD17B14 KCNK3 CD81 NMUR1 SLC5A4 GSTM1 HTR7 PRKCZ ITGAL LAP3 TRHR TGFB1 GRM1 ERBB2 RPL36A PTGER3 PTGIR MERTK PIK3C2G CFLAR SLC35B2 GRIN2A FGFR3 PROKR1 ITGB3 ATP5MC2 GRK3 PSMB8 SPHK2 HTR5A CYP19A1 PSMB1 HDAC1 PDE2A FUT7 AQP5 CGAS AKT2 PSMA8 PRKACA CCR9 SLC19A1 LARS1 KMT5C CDC42BPA P2RX3 UGCG GIPR CLINT1 VCAM1 PIK3CD AADACL2 LCK PSMB3 PSMC3 NCOR2 AMPD2 FPGS SCD PSMC6 CSNK1G1 ABCB5 MAPKAPK2 LCAT MTNR1B PLA2G1B S100B STK10 TDO2 NPY1R P4HB HTR1A PITRM1 SLC5A11 SIRT2 CFHR1 EGR1 NRAS PSMD6 LIMK2 CTSD IGFBP1 ABCC1 CACNA1S FABP4 SLC6A1 NCKAP5 TSPO ACE PLCG1 PYGM KAT2B PHKG2 GAPDH CHRNB4 PAWR PTAFR EDNRA DIP2B PSMC2 SLC18A2 SLC6A15 CSNK1G2 EPN2 GSTM2 ZIK1 MAPK9 DPP9 G6PC1 C5AR1 CYSLTR1 PPARG PTGER4 UGT1A8 SLC28A3 PRMT1 STK16 KDM4D TNNC1 CTSG COQ5 CDK2 SELE ADRA2C RNASE1 PLPBP CYP1A2 CA5A BCO2 DIP2C TNFSF11 CYP2C9 DAPK2 SCN10A KCNQ1 NUAK1 LIPA PFKFB3 TBXA2R CXCL8 CHRM2 PDE1C CA5B GABRG2 PSEN2 NCEH1 NAAA RHOA F2R NOX4 ASMTL UPP1 LIPM PSEN1 RORC CASP8 CES1 TLR4 ESRRA GRIK1 RARG LBH FOXD4L5 KHK CEPT1 PREP MBD2 ATP4B PSMB4 ACHE RPS6KA3 AMPD1 CFTR TACR3 BACE1 PGF KDM6B F8A1 UBC AGTR1 HTR1F SMO PTGS1 THRA MME PDE11A LIPK PRKCG NQO1 OXTR CCNC G6PD POLR3K SP2 CTSV EGLN1 FTSJ3 KISS1R PIR MAP3K9 TP53 TACR2 TRDN DAPK1 KDM5A PRCP PGK1 DPP7 NUDT2 ESR1 PRKCI BRSK2 CLK2 CSF1R CYP1A1 FABP5 PAM EDA FPR2 TGM4 ME1 PIK3CB SMS CCNA1 GABRB2 PTPN13 HIPK4 PTPN1 PSMB9 QTRT1 DYRK1A CPT1A MMP7 CHRNB2 NMUR2 DYRK3 UBA2 KLK1 ERCC5 UGT3A1 NDUFAF6 PARP1 PRKG2 PRMT6 IL17A AFMID NPEPPS PDGFRA EIF4A1 CDK9 KCNJ3 VEGFA MMP10 NAA30 FFAR1 RPL5 MAP2K2 TTR IRGC PTPN22 HCRTR1 CYP2D6 COLQ NOX1 KCNJ11 AKR1C4 IDO1 PCLAF PPP2CA RAPGEF1 ADORA2A STAT1 RXRA FCF1

Column: Table6.XLSX-Table_S6-Table_S6_The_relationship_between_key_compounds_and_key_genes
Caption: Click here for additional data file
Genes (6): MYC MMP9 AR RELA JUN CASP3
